Paper: PMC11856660
Gene lists read by software from the paper's tables and supplementary files (Rummagene). Names were converted to human gene symbols, whatever the organism studied; row order is not kept.

Column: ppat.1012571.s010.xlsx-Fig_9A-Unnamed_1
Genes (9): EIF2AK2, IFIH1, IRF3, IRF7, MAVS, OAS1, OAS2, OAS3, RIGI
